Gene lists read by software from the paper's tables and supplementary files (Rummagene). Names were converted to human gene symbols, whatever the organism studied; row order is not kept.

Genes (29): ATP5F1B, CARS1, DAD1, DDOST, DDRGK1, EIF2B2, EIF2B3, EIF2B4, HARS1, IER3IP1, MRPL39, OST4, SCYL1, SEC61A1, SEC61G, SRP68, SRP72, SRPRA, SRPRB, TELO2, TIMM23, TMED10, TMED2, TMEM167A, TTI1, TTI2, UFL1, UFM1, YIPF5
Column: NIHMS1567479-supplement-3.xlsx-Supplementary_Table_2-Supplementary_Table_2_sgRNA_and_GBC_library_sequences_for_UPR_validation_experiment; NIHMS1567479-supplement-3.xlsx-Supplementary_Table_2-Unnamed_2
Caption: sgRNAs and efficient recording of sgRNA sequences (Supplementary Fig. 1c,d,e,f, Supplementary Note 1, and **Supplementary Table 1**)

Genes (30): ATP5F1B, CARS1, DAD1, DDOST, DDRGK1, EIF2B2, EIF2B3, EIF2B4, HARS1, IER3IP1, MRPL39, OST4, QARS1, SCYL1, SEC61A1, SEC61G, SRP68, SRP72, SRPRA, SRPRB, TELO2, TIMM23, TMED10, TMED2, TMEM167A, TTI1, TTI2, UFL1, UFM1, YIPF5
Column: NIHMS1567479-supplement-3.xlsx-Supplementary_Table_2-Unnamed_1
Caption: sgRNAs and efficient recording of sgRNA sequences (Supplementary Fig. 1c,d,e,f, Supplementary Note 1, and **Supplementary Table 1**)

Genes (39): AHCYL1, ATM, ATP5F1E, ATR, ATRIP, CAD, CHEK1, DUT, EIF2S1, ETAA1, FDPS, GATA1, HMGCR, HSPA5, HSPA9, HSPE1, HUS1, IDI1, LIG4, MTOR, MVD, NHEJ1, PMVK, POLR1D, POLR2H, PRKDC, RAD1, RAD17, RAD9A, RPL15, RPS18, RRM1, RRM2, RRM2B, SEC61A1, SQLE, TOPBP1, XRCC5, XRCC6
Column: NIHMS1567479-supplement-3.xlsx-Supplementary_Table_4-Unnamed_5; NIHMS1567479-supplement-3.xlsx-Supplementary_Table_4-Unnamed_7
Caption: sgRNAs and efficient recording of sgRNA sequences (Supplementary Fig. 1c,d,e,f, Supplementary Note 1, and **Supplementary Table 1**)

Genes (5): FDPS, HUS1, SREBF1, SREBF2, TOPBP1
Column: NIHMS1567479-supplement-3.xlsx-Supplementary_Table_4-Unnamed_6; NIHMS1567479-supplement-3.xlsx-Supplementary_Table_4-Unnamed_8
Caption: sgRNAs and efficient recording of sgRNA sequences (Supplementary Fig. 1c,d,e,f, Supplementary Note 1, and **Supplementary Table 1**)

Genes (103): ANAPC13, APOE, ATF4, ATM, ATP5F1A, ATP6V1A, ATR, BTF3, C22orf15, C2orf15, CDIN1, CDK1, CDK12, CDK6, CHCHD2, CLTC, CLUH, CREB1, DBR1, EEF1A1, EEF1B2, EEF2, EIF2S1, EMC1, EXOSC4, FSAF1, FTH1, FTL, FUS, GAPDH, GATA1, GET3, GPI, H3-3A, HBG2, HINT1, HK1, HMGCS1, HNRNPA1, HNRNPA2B1, HSF1, HSP90AB1, HSPA5, HSPA8, HSPA9, HSPD1, HSPE1, JUN, LDHA, LEO1, LONP1, MRPL17, MTOR, NOPCHAP1, NPM1, ORMDL1, PABPC1, PEX1, PFKM, PIGF, POLR1D, POLR2H, POLR3A, PRAME, PRDX1, PSMA5, PSMB5, RAN, RANBP1, RICTOR, RIOX2, RPL10A, RPL18, RPL22, RPL41, RPL9, RPS14, RPS15, RPS18, RPS25, RPS5, SEC61A1, SEC61B, SGTA, SMG9, SNRPD2, SOD1, TFAP4, TOMM20, TOMM7, TUBB, TXN, UPF1, UPF3A, UPF3B, UQCRH, VCP, VDAC1, XRN2, YBX1, ZNF236, ZNF574, ZNF622
Column: NIHMS1567479-supplement-3.xlsx-Supplementary_Table_5-Supplementary_Table_5_Guide_library_for_CRISRPi_multiplexing_experiment
Caption: sgRNAs and efficient recording of sgRNA sequences (Supplementary Fig. 1c,d,e,f, Supplementary Note 1, and **Supplementary Table 1**)

Genes (63): AIRE, ASCL1, ATF4, ATF5, BACH2, CCDC51, CDKN1A, CDKN1B, CEBPB, CERKL, COL2A1, COX5A, CREB1, DDIT3, DDIT4, EIF2S1, EOMES, ETS2, FOXC1, FOXP3, GATA3, HHEX, HIC2, HIF1A, HOXD13, HSF1, HSPA9, HSPD1, IGDCC3, IRF1, KLF1, LHX4, MAP2K3, MAP2K6, MAPK1, MEIS2, MTOR, NEUROD1, NEUROG2, NPM1, NRF1, PISD, PPARGC1A, PRTG, PTPN1, RANBP1, RORA, RPL30, RPS18, SET, SPI1, SREBF1, TBX21, TFAP4, TIMM50, TIPARP, TLE3, TMA7, TTC6, UPF1, ZNF236, ZNF296, ZNF574
Column: NIHMS1567479-supplement-3.xlsx-Supplementary_Table_6-Supplementary_Table_6_Guide_library_for_CRISRPa_multiplexing_experiment
Caption: sgRNAs and efficient recording of sgRNA sequences (Supplementary Fig. 1c,d,e,f, Supplementary Note 1, and **Supplementary Table 1**)

Paper: PMC7416462
